Paper: PMC4587532
Gene lists read by software from the paper's tables and supplementary files (Rummagene). Names were converted to human gene symbols, whatever the organism studied; row order is not kept.

Column: v1.xml-TABLE_2-Gene
Genes (7): EEF1G, FGR, HES4, PRKCZ, PSG4, ZFPM1, ZHX2
